Paper: PMC8470495
Gene lists read by software from the paper's tables and supplementary files (Rummagene). Names were converted to human gene symbols, whatever the organism studied; row order is not kept.

Column: biomedicines-09-01181.nxml--SNPs
Genes (6): ATG16L2, HIPK2, IL4, ITGB6, MTHFR, TOPBP1
